Paper: PMC10277872
Source: Rummagene, which extracts columns of genes from supplementary tables. Genes are given as human symbols even where the study used another organism, and not in the table's order.

Column: 00688-2022.SUPPLEMENT.pdf-6-Unnamed_3; 00688-2022.SUPPLEMENT.pdf-7-Unnamed_3
Genes (7): CD274, CD33, FCER2, FUT4, ITGAM, NRP1, PTPRC

Column: 00688-2022.SUPPLEMENT.pdf-6-Unnamed_6; 00688-2022.SUPPLEMENT.pdf-7-Unnamed_6
Genes (5): CD14, CD4, CD86, KDR, LAG3

Column: 00688-2022.SUPPLEMENT.pdf-6-Unnamed_9; 00688-2022.SUPPLEMENT.pdf-7-Unnamed_9
Genes (6): CD19, CD8A, FOXP3, IKZF2, IRF4, STUB1

Column: 00688-2022.SUPPLEMENT.pdf-6-Unnamed_12; 00688-2022.SUPPLEMENT.pdf-7-Unnamed_12
Genes (5): ARG1, IDO1, IL7R, NCAM1, NRN1

Column: 00688-2022.pdf-4-Unnamed_0
Genes (14): ARG1, CD163, CD274, CD86, ICOS, IDO1, IKZF2, IRF4, KDR, LAG3, NRN1, NRP1, PDCD1LG2, STUB1

Column: 00688-2022.pdf-5-Unnamed_0
Genes (13): ARG1, CD274, CD86, ICOS, IDO1, IKZF2, IRF4, KDR, LAG3, NRN1, NRP1, PDCD1LG2, STUB1
